Paper: PMC9651595
Gene lists read by software from the paper's tables and supplementary files (Rummagene). Names were converted to human gene symbols, whatever the organism studied; row order is not kept.

Column: ppat.1010502.s003.xlsx-Inflammation-Unnamed_6
Caption: (Figs 3E, and S5B, **S3 Table**)  List of genes related to Apoptosis, Inflammation and Antigen presentation.(XLSX)  Click here for additional data file
Genes (11): CD40LG, CD70, FASLG, TNF, TNFSF10, TNFSF11, TNFSF12, TNFSF13B, TNFSF14, TNFSF15, TNFSF8

Column: ppat.1010502.s003.xlsx-Inflammation-Unnamed_9
Caption: (Figs 3E, and S5B, **S3 Table**)  List of genes related to Apoptosis, Inflammation and Antigen presentation.(XLSX)  Click here for additional data file
Genes (21): CD27, CD40, EDA2R, EDAR, NGFR, RELT, TNFRSF10B, TNFRSF11A, TNFRSF11B, TNFRSF13B, TNFRSF13C, TNFRSF14, TNFRSF17, TNFRSF18, TNFRSF19, TNFRSF1A, TNFRSF1B, TNFRSF21, TNFRSF25, TNFRSF4, TNFRSF8

Column: ppat.1010502.s003.xlsx-Inflammation-Chemokine
Caption: (Figs 3E, and S5B, **S3 Table**)  List of genes related to Apoptosis, Inflammation and Antigen presentation.(XLSX)  Click here for additional data file
Genes (43): CCL1, CCL11, CCL13, CCL14, CCL15, CCL16, CCL17, CCL18, CCL19, CCL2, CCL20, CCL21, CCL22, CCL23, CCL24, CCL25, CCL26, CCL27, CCL28, CCL3, CCL4, CCL5, CCL7, CCL8, CX3CL1, CXCL1, CXCL10, CXCL11, CXCL12, CXCL13, CXCL14, CXCL16, CXCL17, CXCL2, CXCL3, CXCL5, CXCL6, CXCL8, CXCL9, PF4, PPBP, XCL1, XCL2

Column: ppat.1010502.s003.xlsx-Inflammation-Receptors
Caption: (Figs 3E, and S5B, **S3 Table**)  List of genes related to Apoptosis, Inflammation and Antigen presentation.(XLSX)  Click here for additional data file
Genes (16): CCR1, CCR10, CCR2, CCR3, CCR4, CCR5, CCR6, CCR7, CCR8, CCR9, CX3CR1, CXCR2, CXCR3, CXCR5, CXCR6, XCR1
